Paper: PMC10699084
Source: Rummagene, which extracts columns of genes from supplementary tables. Genes are given as human symbols even where the study used another organism, and not in the table's order.

Column: 12931_2023_Article_2582.nxml--Gene_Name
Caption: Genes with a log-rank P value < 0.05 were included in this system (Table **4**)  11 gene signature summaryACTN1ASAP1BMXEDIL3FGRHCKITGA5MAPK8IP3PTENSIRPASOCS3
Genes (11): ACTN1, ASAP1, BMX, EDIL3, FGR, HCK, ITGA5, MAPK8IP3, PTEN, SIRPA, SOCS3

Column: 12931_2023_2582_MOESM1_ESM.xlsx-Sheet1-Gene_Name
Caption: STRING database with the search parameters including all active interaction sources (see Additional file **1**)  Additional file 1: Table S1. Genes Associated with PTK2. This supplementary table presents the names of all genes associated with PTK2 and their corresponding node degrees obtained from the STRING database
Genes (195): ACTA1, ACTN1, ACTN2, ACTN3, ACTN4, AFDN, AGRN, ARHGAP26, ARHGAP35, ARHGEF28, ARHGEF6, ARHGEF7, ASAP1, BCAR1, BLK, BMX, CAPN1, CAPN2, CAPNS1, CASP3, CASP6, CASP7, CAST, CD47, CDC42, CDH5, CHRM1, CHRNA1, CHRNB1, CHRNG, COL4A3, CRK, CRKL, CSK, CTTN, CXCL12, CXCR4, DAG1, DCC, DMD, DOCK1, EDIL3, EFNA1, EFNB1, EGFR, ELMO1, EPHA2, EPHB1, EPHB2, ERBB2, EZR, F11R, FCER1A, FCER1G, FGR, FLT1, FLT4, FN1, FOS, FYN, GDNF, GFRA1, GIT1, GIT2, GNAI1, GNAI2, GNAI3, GNAO1, GNAZ, GNB1, GNG2, GRB2, GRB7, HCK, HRAS, HSP90AA1, ITGA1, ITGA2, ITGA3, ITGA4, ITGA5, ITGAV, ITGB1, ITGB3, ITGB4, ITGB5, ITGB6, ITGB7, ITGB8, JAK2, KDR, KRAS, LAMA1, LAMA2, LAMA3, LAMA4, LAMA5, LAMB1, LAMB2, LAMB3, LAMC1, LAMC2, LAMC3, LCK, LPAR1, LPAR2, LPAR3, LYN, MAPK1, MAPK3, MAPK8IP3, MEF2C, MLC1, MS4A2, MUSK, MYLK, NCK1, NCK2, NCKIPSD, NECTIN1, NECTIN3, NEDD9, NEO1, NOLC1, NRAS, NTN1, PAK1, PAK2, PAK3, PAK4, PAK5, PECAM1, PIK3C2G, PIK3CA, PIK3R1, PIK3R3, PKD1, PLCG1, PRKACB, PRKACG, PRKAR1A, PRKAR1B, PRKAR2A, PRKAR2B, PTEN, PTK2, PTK2B, PTPN11, PTPN13, PTPN21, PXN, RAC1, RACK1, RAP1B, RAPGEF1, RAPSN, RASA1, RB1CC1, RET, RGS1, RHOA, ROCK1, ROCK2, RPS6KB1, RRAS, SDC4, SH3GL1, SHC1, SIRPA, SOCS3, SPTAN1, SRC, STAT3, SYK, TGFB1I1, TLN1, TLN2, TNS1, TP53, TRIP6, UNC5C, UTRN, VAV1, VAV2, VAV3, VCAM1, VCL, VEGFA, WAS, WASL, WIPF1, WIPF2, WIPF3, YES1, ZYX
